Paper: PMC6371048
Source: Rummagene, which extracts columns of genes from supplementary tables. Genes are given as human symbols even where the study used another organism, and not in the table's order.

Column: Data_Sheet_1.docx-0-siRNA_sequence
Caption: were stimulated as indicated. NRIR specific Silencer Select siRNA sequence (34) is reported in **Table S1**  Click here for additional data file
Genes (57): ABTB2, ADAR, AGRN, APOBEC3A, APOL6, CCL8, CHMP5, CMTR1, CUL1, CXCL10, CXCL11, DDX60, DHX58, DNAJA1, DOCK4, EPSTI1, FMR1, HERC6, IDO1, IFI44, IFIH1, IFIT1, IFIT2, IFITM3, IRF7, ISG15, ISG20, MOV10, MX1, MX2, NCOA7, NMI, OAS1, OAS2, OAS3, OASL, PARP14, PARP9, PHF11, PLSCR1, PNPT1, RIGI, RNF213, RPL32, RSAD2, SAMD9L, SHFL, SIGLEC1, SLFN5, SP100, SP110, SPATS2L, SSB, TOR1B, TRIM22, USP18, ZC3HAV1

Column: Data_Sheet_1.docx-1-PCG; Data_Sheet_1.docx-1-PCG_1
Caption: were stimulated as indicated. NRIR specific Silencer Select siRNA sequence (34) is reported in **Table S1**  Click here for additional data file
Genes (84): ABI1, ACOD1, ADARB1, AGO2, ASB2, BRD4, CCL15, CCL18, CCL23, CCL5, CCR5, CD93, CDC37, CDK9, CENPU, CHD1, DDX6, DNAJC3, EBI3, EIF4A2, ELOC, FLOT1, FXR2, HAVCR2, HLA-F, HNRNPA2B1, HPN, ICAM1, IFIH1, IFNAR2, IFNGR2, IL10, IL12B, IL2RA, IL2RG, IL6, INHBA, ISG15, ISG20, ITGA5, ITGB1, IVNS1ABP, KLC1, LENG9, MDM2, MED1, MORC3, MTSS1, NECTIN2, NEDD4L, NFKB1, NFKBIA, NOTCH1, NUP153, OASL, PILRA, PLSCR1, PSMA3, PSMB5, PTPN1, RALA, RANBP2, RARA, RELB, RIPK2, RSAD2, SNIP1, SOCS3, SP100, SP110, TAP1, TAP2, TNFAIP3, TNFRSF4, TOP1, TRIM56, UBN1, UBR4, VAPB, VIM, VPS37B, WNT5A, XAF1, ZC3H12A
